Paper: PMC4683712
Source: Rummagene, which extracts columns of genes from supplementary tables. Genes are given as human symbols even where the study used another organism, and not in the table's order.

Column: 12864_2015_Article_2292.nxml--GeneName
Caption: of them were differentially expressed (DE) between HFE and LFE (P ≤ 0.1) (Table **2**)  Differentially expressed genesNR0B2SOD3RHOBbta-mir-2904-3ENSBTAG00000038430CYP2E1GADD45GFASN
Genes (6): GADD45G, FASN, SOD3, CYP2E1, NR0B2, RHOB

Column: 12864_2015_2292_MOESM1_ESM.xlsx-Table_2_-_Brown_Module-Unnamed_2
Genes (86): VPS35, NDUFV2, IRF9, VPS18, PAM, PSMA7, S100A11, DOK2, LAMB2, HPCAL1, STK32C, PHKG2, PGM5, SPINT2, FOLH1, ATXN7, SLC38A9, RUVBL2, C1QTNF5, SYNGR1, RPS6KC1, SLC46A2, PPP1R14A, MICAL1, POLG2, NR2F1, ARHGEF3, ZYX, EVA1C, PPP1R7, ADAMTSL4, DET1, IRF1, CDC7, IDO1, FRG1, PCOLCE2, PLOD2, SLC9A1, SCAND1, TOMM34, B4GALT4, APOA2, RCN3, ACIN1, RASAL3, GZMM, ABCB4, TRAPPC5, HAUS7, TMEM204, PTGES3L, FAM193B, BUD13, RHBDD2, MRPL2, LAG3, CHST12, SF3B1, MDH1, ECPAS, INPP5D, HPF1, PRPF6, EZH2, AMN1, CDK2AP2, FHL3, S100A9, CHID1, BAG3, YTHDF1, IYD, ASB2, UPB1, VPS52, INTS1, PAGR1, TEK, PCYOX1L, SLC38A2, TCF21, TLR4, MKS1, SNRNP35, DTYMK

Column: 12864_2015_2292_MOESM1_ESM.xlsx-Table_3_-_Green_Module-Unnamed_2
Genes (54): VDAC2, TBC1D5, DCTPP1, MTX1, AFAP1L2, EFNA4, GINS3, CHCHD4, GPN2, POLR1A, RNF10, LASP1, NDRG1, PCNA, RASSF7, EIF3D, BCKDK, ITPKC, STOML2, MIGA2, SUPT3H, ISOC2, OSGEP, AIP, BCL10, FADS6, UBE2T, SERGEF, L3HYPDH, ATOX1, PPP1R15A, AKIRIN1, GAK, TAX1BP3, COMMD3, KRTCAP2, MYD88, NPEPL1, SYBU, CHCHD3, COG7, BRD9, SNRNP40, ESF1, RRM1, CDK2AP1, TMEM11, POLR1B, POLR2C, EPS8L2, CDK5RAP1, TMEM223, PLA1A, CMIP

Column: 12864_2015_2292_MOESM1_ESM.xlsx-Table_4_-_Dark-orange_Module-Unnamed_2
Genes (25): RHOB, RIPK3, HOGA1, FBXO15, MED15, P2RY10, METTL5, RBP1, NME6, CALR, DDX56, RGP1, ETV5, UNC13D, LXN, EEF1A2, PIK3IP1, FAM167B, IPO4, AHSA1, KRT7, RNF123, LMAN2, TMEM258, WNT2

Column: 12864_2015_2292_MOESM1_ESM.xlsx-Table_5_-_Yellow_Module-Unnamed_2
Genes (72): MTLN, COX4I1, TIPE2, EIF3K, RPS18, RPL18, C1QA, RPL24, UXT, PSMB8, THBD, NDUFB11, ARMCX2, CALHM2, MAPK8IP3, SERPINB8, LYRM4, NPDC1, IL1B, RPL28, CLEC3B, RPS3, SAYSD1, HDHD5, LMOD1, TAMALIN, MYC, CFP, REX1BD, RPS5, EEF1G, CHMP2A, DUSP12, GADD45G, RACK1, C6orf47, PFKFB1, CDCA7, PHYKPL, RPS10, RPS28, NR1H3, PLAC8, CORO1A, NDUFAF3, VAMP8, PARVG, TXNIP, PLEKHB1, C15orf61, CCDC88B, LMO2, MIF, BCL7C, RPLP0, THBS1, HES2, CD8A, APOE, VAMP5, AIF1, RPS15, PTPRCAP, CNR2, STAB1, SRPX, RGS2, CLSTN3, CCDC85B, PAXX, ADGRE5, CRYBB1

Column: 12864_2015_2292_MOESM1_ESM.xlsx-Table_6_-_Diff_Co-expression-Unnamed_2
Genes (401): ACKR3, IFRD1, PFKFB3, STOML2, EPS15L1, CD19, EXO5, DNAJC18, TUBGCP2, MAGEF1, KLF10, BIRC5, SF3A1, P3H3, CDC25B, CST7, PLEKHB2, SNRNP40, NDOR1, NOL6, DYNC1H1, IL27RA, MYL11, SELPLG, MST1R, LUM, TNFRSF4, PTGES, ALG5, MAPRE2, MPHOSPH10, EFNA1, NRROS, LRRFIP1, CTSA, SLC31A2, PRDM1, SEPTIN1, OSGEP, SH3BGRL3, CXCR3, WDR77, CCL19, ADGRL4, UBE2T, CHCHD3, CD2, KLHL21, IL33, CD68, HSF2BP, GRN, TMEM214, SLC66A3, RAD18, FAM117A, PLAU, TTC21B, UBXN1, NCF1, TSPO, NFKBID, ACKR2, BRK1, TSPYL4, GON7, BMPER, ARGLU1, SEPTIN7, PDE4B, CD83, CCDC159, HACD3, MAGI3, CNEP1R1, HSP90AA1, NUP188, CYP26A1, TRMO, CDKN1C, CAVIN3, PCSK4, DSTYK, ADORA2B, IER3, TRPV2, SLC15A3, BLK, SIRT7, EMP3, NAA15, FIG4, SLA, CCT6B, RGS1, NRN1, RAB7B, ACTR2, ARMC10, PDE2A, HIRA, HDGFL3, LGALS3, PELI1, MROH1, SLC27A1, CLEC14A, POLR2C, MARVELD1, UBE2Z, DHX16, THY1, HHEX, COL1A2, JUNB, ATG4D, LYSMD2, BCL2A1, MICALL2, VAC14, CTSS, TJAP1, GMPR2, SEMA4A, ROM1, EXOC3L1, PLA2G15, SLC25A24, COMMD3, SUPT3H, GPR18, DFFB, CXCL10, P4HA3, DEF6, DNASE2, ANKRD37, LAPTM5, HDHD5, PLK3, ARSB, DCTPP1, UNC50, MPZL3, CD40, PCGF1, CYP2E1, HNRNPH1, ARL6, LYZ, FERMT3, RECQL, PGD, ZNF830, PPP1R15A, DPT, SPNS1, ERMARD, NUP205, PLA1A, CAVIN1, SMG5, DUSP3, PTGS2, DOCK10, RAB13, ITFG1, ACOT7, GGA3, FMOD, TAMALIN, MRPS5, SDE2, RMI2, COL6A1, POLR3GL, FBLN5, SLC4A7, AP3S2, ZNF622, C5AR1, ACCS, DYRK3, PRPSAP2, PDZK1, ISOC2, SLC25A33, NCAPG2, PRR5L, SRP68, WDR82, NLRX1, BBS2, SPSB2, CCL2, CXCR6, ERAL1, RASSF7, NPC2, L3HYPDH, HECTD3, FAAH, CPM, SLC37A2, MCFD2, SH3BGR, PNPLA2, THOC6, CCL4, PLIN2, ZSWIM7, OLFML3, CABYR, RFC3, GINS3, GABBR1, TPST1, GPNMB, POLR1A, MS4A7, VNN2, HK1, EMP1, SAT1, TIMP1, MFHAS1, CD44, HLA-DMA, MTSS2, SERGEF, FITM1, ZNF24, MTURN, SYBU, RBM43, UAP1, CD63, GSN, HPS4, CD96, STK26, PCDHGC3, TNFRSF12A, PRMT2, YJU2B, E2F6, DBF4, LPL, FDX1, IFI30, IRS1, MCAM, NUBP1, CNRIP1, NFE2L3, IL18BP, POLR3B, PLAUR, PAFAH1B3, SQSTM1, SAMSN1, CAMK2N1, F8, HMGB2, GABARAPL2, ARHGEF16, VWA1, VPS51, GALNT6, ATF3, RETN, EIF3K, CD7, PDE4A, CLEC6A, BMP2, GPATCH3, CD1E, MFNG, MAFF, IHH, GSTP1, DUSP26, SERPINE3, CD5, ISG20, ITPKC, MMP9, PDGFB, ZNF341, TTLL1, NCF2, POLR1B, COPRS, C7, MYD88, VIM, SAMHD1, BAZ1B, TNFSF12, LONP1, GNAI2, SFXN3, MAD2L1BP, ARHGAP45, PACS1, PDLIM4, BTK, ATP13A2, F3, NUP85, JAML, FOS, TXNIP, HES2, AQP3, SMIM3, TAF1A, LHX2, DUSP2, CRABP2, H2AC18, EGFL7, PRDX1, CCN2, ANGPT2, RASIP1, KCNK12, ROBO4, ISYNA1, EHD2, PLCL2, FRA10AC1, THBD, METTL14, COL4A1, EVI5L, TREM2, KRTCAP2, IL18, CD3E, SLCO3A1, TIPE2, CD9, AP2B1, MYO9B, TLNRD1, BCL2L15, MYL6B, NR4A1, ACTR8, ZYG11B, TPR, CHCHD6, RBM23, CTSH, RELL1, SPAG7, ACADM, PSMB9, CLEC4A, NIBAN1, RAP2B, MYO1F, CNKSR3, S1PR2, SELENON, ACTL6A, MAP10, ZC3H12A, HOXA5, RAP1GAP, IL21R, IGF2BP3, ITGA2B, ETFDH, PTK2B, CXCR4, TM4SF1, ATP6V0D2, TNF, PLAAT3, BLVRA, PROCR, CCL21, CCNG2, EIF1, MMP2, CHST7, APLP1, DCP1A, ATP13A1, PTPN7, SPIRE2, GMFG, TMEM25, LMCD1, TMEM9B, CCNL2, MIGA2, RGS3
